Paper: PMC6129005
Gene lists read by software from the paper's tables and supplementary files (Rummagene). Names were converted to human gene symbols, whatever the organism studied; row order is not kept.

Column: 12864_2018_4997_MOESM1_ESM.xlsx-Table_S1_Associated_genes-Unnamed_0
Caption: using a mixed effects linear model (Fig. 2). All exons significantly associated (P < **1**)  Table S1. Genes significantly associated with hours of fasting, time of day or seasonality in fat or skin. Table S2. Replicability of literature studies and our study across taxa. Table S3. Replicability of genes associated with hours fasting and time of day. Table S4. Gene ontology enrichment of the hours fasting and solar time in fat and skin using TopGO. Table S5. Gene ontology enrichment of the hours fasting and solar time in fat and skin using ToppFun. Table S6. Ingenuity canonical pathways enrichment of the hours fasting and solar time in fat and skin using Ingenuity software. Table S7. Sensitivity analysis of GO term enrichment using Cut-off P < 2E-6 equivalent to BY FDR < 5%. Table S8. Sensitivity analysis of GO term enrichment using Cut-off P < 5E-7 equivalent to Bonferroni correction for 100, 000 independent tests. Table S9. Number of genes associated with hours fasting as a function of tissue, quantification, regression model. Table S10. Top pathway obtained with enrichment analysis of Fat and Skin gene expression as a function of quantification, regression model, and P-value corrections. Table S11. Epidemiological identification of mediators of the response to fasting. Table S12. Genes with eQTL SNPs overlapping GWAS Signals associated with multiple phenotypes, enriched for cardio-metabolic and immune related phenotypes. Table S13. Genes with GxE eQTL SNPs with FWER< 0.05. (XLSX 440 kb)
Genes (644): ABCC2, ABCE1, ABCF2, ABCG1, ACACB, ACAD8, ACKR4, ACSL3, ACTA2, ACTG2, ACTN1, ACVR1B, ADAM19, ADAMTS1, ADAMTS17, ADAMTS18, ADAMTS4, ADAMTS5, ADCY5, ADGRF5, ADH1B, ADIPOQ, ADRA1B, AHNAK, AHR, AKAP1, AKIRIN1, AKT1, ALDH4A1, ALG9, ALPK3, ALS2CL, AMACR, ANGPTL5, ANKMY2, ANKRD12, ANKRD29, ANKRD52, AOX1, APLN, ARHGAP28, ARHGAP8, ARHGEF2, ARID1A, ARL4A, ARMCX6, ARPC1A, ARSJ, ASCC2, ASRGL1, ATAD3B, ATOH8, ATOSA, ATP13A2, ATP13A3, AUTS2, AXIN1, B4GALT2, B9D1, BAZ1A, BCAS3, BCL2, BHLHE40, BHLHE41, BIN1, BMAL1, BMX, BNIP3L, BPNT1, BSCL2, BTG1, BTLA, BZW2, C11orf96, C12orf76, C17orf58, C19orf12, C1QTNF1, C1QTNF3, C3orf80, C8orf34, C8orf76, CA9, CALB2, CAMKK1, CARS1, CASQ2, CAT, CBFA2T3, CCDC68, CCL21, CCN1, CCND2, CCND3, CD59, CEBPA, CEMIP2, CEP164, CERK, CFL2, CFLAR, CHST2, CIAO1, CIART, CLASP1, CLK4, CLTC, CNN1, CNR1, COPA, CPEB3, CPSF2, CPT1A, CRELD1, CREM, CRHBP, CRIP2, CRY2, CRYAB, CSRNP2, CSRP1, CSTA, CTBP1, CTPS1, CYP4B1, CYP4Z1, CYRIA, CYS1, DBP, DDIT4, DDR1, DDX19B, DDX21, DEDD, DENND1A, DENND2B, DENND4A, DERL1, DGKE, DGKZ, DHRS3, DIPK2A, DNAJB1, DNAJC21, DNM3, DOCK9, DPP4, DRC4, DTX2, DUSP3, DUSP4, DUSP6, DYSF, EED, EEF2K, EGR1, EIF3K, ELMO2, ELMOD3, EMC7, EMP1, ENDOU, ETS1, EXOC6, EZH1, F13A1, FABP5, FAH, FAM124B, FAM162A, FAM162B, FAM241A, FAM76A, FANCC, FARS2, FAXDC2, FBN1, FBXL22, FBXL7, FBXW4, FCGR2B, FGF12, FGGY, FHL2, FJX1, FKBP5, FLNB, FLT1, FNBP1L, FOS, FOXJ2, FOXJ3, FOXO1, FOXO3, FRMD4A, FTH1, FZD10, FZD4, FZD8, GADD45A, GADD45B, GALE, GALNT11, GAREM1, GART, GBA2, GBF1, GCFC2, GCLC, GGCX, GJA5, GLCCI1, GMEB2, GNG7, GORASP1, GPAM, GPATCH11, GPR107, GPR37, GPR4, GRAMD2B, GRB10, GSE1, GTF2E1, GTF2IRD1, HADH, HADHB, HAS3, HBB, HBEGF, HCFC1, HDAC5, HDHD2, HECW2, HEMK1, HERC2, HHEX, HIF3A, HIVEP2, HK2, HLF, HMGCS1, HMGCS2, HOOK2, HOXB2, HR, HSPA12B, IDH3A, IDI1, IFFO2, IFRD1, IFRD2, IGHMBP2, IL20RA, IL37, IL6R, ILK, INF2, INPP1, INPPL1, IRAK2, IRF2BPL, IRX3, ISOC1, ITGA7, ITGA8, ITPKC, JADE2, JADE3, JDP2, KANSL3, KCNC4, KCNMB1, KIAA0319L, KIAA0408, KIAA1217, KICS2, KIF26B, KLC2, KLF10, KLF11, KLF13, KLF15, KLF9, KLHL13, KLHL21, KLHL25, KLHL26, KPNA2, KPNA6, KRABD2, LANCL3, LBR, LCMT2, LEMD2, LEPR, LGALS3, LHX6, LIFR, LMCD1, LMO4, LNX1, LONRF1, LONRF3, LOX, LPCAT4, LPIN3, LRFN4, LRG1, LRRC4, LRRC75B, LSM3, LSP1, LYPLAL1, LYRM9, LYSET, LYSMD4, MACO1, MAD1L1, MAFG, MAN1A1, MAP3K6, MAPK4, MARK2, MAST2, MAST3, MBD5, MCAM, MCF2L, MCF2L2, MCOLN3, MCU, MEF2A, MEX3B, MFSD2A, MGAT2, MID1, MMRN1, MMRN2, MNT, MOB3C, MPZL2, MRPL40, MT1X, MTCL3, MTUS1, MYADM, MYC, MYH3, MYLK, MYLK4, NABP1, NACC2, NADK, NARF, NASP, NAV3, NCOA3, NDEL1, NDFIP2, NDUFB6, NDUFV3, NECTIN1, NEK8, NFASC, NFIC, NFIL3, NHERF2, NIPAL3, NLN, NOP2, NOTCH1, NPAS2, NPR1, NR1D1, NR1D2, NR4A1, NSD3, NT5DC3, NTRK3, NXPE3, OAT, OSBPL10, OSGIN2, OVGP1, P4HA1, PAFAH1B2, PAM, PANK4, PC, PDK2, PDLIM1, PDLIM3, PDLIM7, PDXDC1, PER1, PER2, PER3, PEX6, PGS1, PHLDB1, PIGO, PIK3C2B, PIK3R1, PITPNA, PITPNC1, PKN3, PLA2G4A, PLCB1, PLD6, PLEC, PLEKHG4B, PLIN1, PLIN2, PLIN4, PLXND1, PMEPA1, PODXL, POLA1, POLG, POLR1A, POP4, PPARG, PPFIA4, PPFIBP1, PPL, PPM1D, PPP1R10, PPP1R13B, PPP1R14A, PPP2R1B, PPP3CA, PPP3R1, PPRC1, PREB, PRKCD, PRMT2IP, PRPSAP1, PRR16, PRR5, PRR5-ARHGAP8, PRR5L, PRUNE2, PSMD11, PSME4, PTCH2, PTCHD1, PTGDS, PTGER4, PTGES3, PTP4A3, PTPN3, PTPRF, PTPRK, PYCR1, PYGM, RAB3C, RALGPS1, RAPGEF1, RAPGEF3, RASAL2, RBM23, RBM24, RBMX, RBPMS, RCE1, RFX1, RFX2, RHOBTB1, RIN2, RPL37, RPL4, RPS6, RUSC2, S1PR3, SACK1G, SAFB2, SAT1, SBSN, SCAMP4, SCARB1, SCN4A, SDCBP2, SEMA4B, SEMA6B, SEPTIN11, SERPINE1, SFXN3, SH3RF3, SH3TC2, SIAH1, SIAH2, SIM1, SIN3B, SIRAL1, SKI, SLC1A3, SLC20A2, SLC25A25, SLC29A1, SLC36A1, SLC38A10, SLC39A14, SLC40A1, SLC45A1, SLC48A1, SLC4A2, SLC5A6, SLC7A6, SLC7A6OS, SLCO2B1, SLCO4A1, SLIT3, SLMAP, SLTM, SMAD6, SMAD7, SMTN, SNX27, SORBS1, SOX4, SP5, SPATA13, SPECC1L, SPEG, SPEN, SPHK2, SPINDOC, SPON2, SPOP, SPSB1, SPTAN1, SSPN, ST3GAL5, ST6GAL1, ST6GALNAC1, STAMBPL1, STARD13, STARD7, STARD8, STIMATE, STK11, STK17B, STK35, STK38, STK38L, STXBP6, SYNGR1, SYT7, SYTL2, TACC1, TACC2, TAF5L, TAOK2, TAPT1, TBC1D24, TBC1D2B, TBXA2R, TDRP, TEAD3, TEDC1, TEF, TENT5B, TEX30, TFPI2, THRA, TIGD5, TLE2, TLE3, TMCC1, TMCC3, TMEM120A, TMEM140, TMEM163, TMEM204, TMEM263, TMEM41A, TMEM63A, TMEM70, TMEM8B, TMTC1, TMTC2, TNFAIP8, TNFRSF12A, TNFRSF25, TNK2, TNNT2, TNS2, TOR1AIP2, TPM1, TPM2, TPO, TRAPPC14, TRARG1, TREH, TRIM27, TRIM35, TSC2, TSC22D3, TSEN15, TSPAN12, TSPAN9, TUBG1, TUSC2, TXLNG, UACA, UAP1, UBA1, UBE2H, UBE2O, UBE3C, UBFD1, UCK2, UNC5CL, UPRT, URGCP, UROS, UTP15, UTS2, VASP, VCL, VEGFA, WDR24, WDR45B, WDR81, WEE1, WNK1, XPO5, YPEL2, ZBTB16, ZC3H7B, ZFP36, ZFP36L2, ZFTA, ZKSCAN2, ZMYM3, ZNF142, ZNF184, ZNF354A, ZNF384, ZNF609, ZNF641, ZNF74, ZNF821

Column: 12864_2018_4997_MOESM1_ESM.xlsx-Table_S1_Associated_genes-Unnamed_21
Genes (645): ABCC2, ABCE1, ABCF2, ABCG1, ACACB, ACAD8, ACKR4, ACSL3, ACTA2, ACTG2, ACTN1, ACVR1B, ADAM19, ADAMTS1, ADAMTS17, ADAMTS18, ADAMTS4, ADAMTS5, ADCY5, ADGRF5, ADH1B, ADIPOQ, ADRA1B, AHNAK, AHR, AKAP1, AKIRIN1, AKT1, ALDH4A1, ALG9, ALPK3, ALS2CL, AMACR, ANGPTL5, ANKMY2, ANKRD12, ANKRD29, ANKRD52, AOX1, APLN, ARHGAP28, ARHGAP8, ARHGEF2, ARID1A, ARL4A, ARMCX6, ARPC1A, ARSJ, ASCC2, ASRGL1, ATAD3B, ATOH8, ATOSA, ATP13A2, ATP13A3, AUTS2, AXIN1, B4GALT2, B9D1, BAZ1A, BCAS3, BCL2, BHLHE40, BHLHE41, BIN1, BMAL1, BMX, BNIP3L, BPNT1, BSCL2, BTG1, BTLA, BZW2, C11orf96, C12orf76, C17orf58, C19orf12, C1QTNF1, C1QTNF3, C3orf80, C8orf34, C8orf76, CA9, CALB2, CAMKK1, CARS1, CASQ2, CAT, CBFA2T3, CCDC68, CCL21, CCN1, CCND2, CCND3, CD59, CEBPA, CEMIP2, CEP164, CERK, CFL2, CFLAR, CHST2, CIAO1, CIART, CLASP1, CLK4, CLTC, CNN1, CNR1, COPA, CPEB3, CPSF2, CPT1A, CRELD1, CREM, CRHBP, CRIP2, CRY2, CRYAB, CSRNP2, CSRP1, CSTA, CTBP1, CTPS1, CYP4B1, CYP4Z1, CYRIA, CYS1, DBP, DDIT4, DDR1, DDX19B, DDX21, DEDD, DENND1A, DENND2B, DENND4A, DERL1, DGKE, DGKZ, DHRS3, DIPK2A, DNAJB1, DNAJC21, DNM3, DOCK9, DPP4, DRC4, DTX2, DUSP3, DUSP4, DUSP6, DYSF, EED, EEF2K, EGR1, EIF3K, ELMO2, ELMOD3, EMC7, EMP1, ENDOU, ETS1, EXOC6, EZH1, F13A1, FABP5, FAH, FAM124B, FAM162A, FAM162B, FAM241A, FAM76A, FANCC, FARS2, FAXDC2, FBN1, FBXL22, FBXL7, FBXW4, FCGR2B, FGF12, FGGY, FHL2, FJX1, FKBP5, FLNB, FLT1, FNBP1L, FOS, FOXJ2, FOXJ3, FOXO1, FOXO3, FRMD4A, FTH1, FZD10, FZD4, FZD8, GADD45A, GADD45B, GALE, GALNT11, GAREM1, GART, GBA2, GBF1, GCFC2, GCLC, GGCX, GLCCI1, GMEB2, GNG7, GORASP1, GPAM, GPATCH11, GPR107, GPR37, GPR4, GRAMD2B, GRB10, GSE1, GTF2E1, GTF2IRD1, HADH, HADHB, HAS3, HBB, HBEGF, HCFC1, HDAC5, HDHD2, HECW2, HEMK1, HERC2, HHEX, HIF3A, HIVEP2, HK2, HLF, HMGCS1, HMGCS2, HOOK2, HOXB2, HR, HSPA12B, IDH3A, IDI1, IFFO2, IFRD1, IFRD2, IFT70B, IGHMBP2, IL20RA, IL37, IL6R, ILK, INF2, INPP1, INPPL1, IRAK2, IRF2BPL, IRX3, ISOC1, ITGA7, ITGA8, ITPKC, JADE2, JADE3, JDP2, KANSL3, KCNC4, KCNMB1, KIAA0319L, KIAA0408, KIAA1217, KICS2, KIF26B, KLC2, KLF10, KLF11, KLF13, KLF15, KLF9, KLHL13, KLHL21, KLHL25, KLHL26, KPNA2, KPNA6, KRABD2, LANCL3, LBR, LCMT2, LEMD2, LEPR, LGALS3, LHX6, LIFR, LMCD1, LMO4, LNX1, LONRF1, LONRF3, LOX, LPCAT4, LPIN3, LRFN4, LRG1, LRRC4, LRRC75B, LSM3, LSP1, LYPLAL1, LYRM9, LYSET, LYSMD4, MACO1, MAD1L1, MAFG, MAN1A1, MAP3K6, MAPK4, MARK2, MAST2, MAST3, MBD5, MCAM, MCF2L, MCF2L2, MCOLN3, MCU, MEF2A, MEX3B, MFSD2A, MGAT2, MID1, MMRN1, MMRN2, MNT, MOB3C, MPZL2, MRPL40, MT1X, MTCL3, MTUS1, MYADM, MYC, MYH3, MYLK, MYLK4, NABP1, NACC2, NADK, NARF, NASP, NAV3, NCOA3, NDEL1, NDFIP2, NDUFB6, NDUFV3, NECTIN1, NEK8, NFASC, NFIC, NFIL3, NHERF2, NIPAL3, NLN, NOP2, NOTCH1, NPAS2, NPR1, NR1D1, NR1D2, NR4A1, NSD3, NT5DC3, NTRK3, NXPE3, OAT, OSBPL10, OSGIN2, OVGP1, P4HA1, PAFAH1B2, PAM, PANK4, PC, PDK2, PDLIM1, PDLIM3, PDLIM7, PDXDC1, PER1, PER2, PER3, PEX6, PGS1, PHLDB1, PIGO, PIK3C2B, PIK3R1, PITPNA, PITPNC1, PKN3, PLA2G4A, PLCB1, PLD6, PLEC, PLEKHG4B, PLIN1, PLIN2, PLIN4, PLXND1, PMEPA1, PODXL, POLA1, POLG, POLR1A, POP4, PPARG, PPFIA4, PPFIBP1, PPL, PPM1D, PPP1R10, PPP1R13B, PPP1R14A, PPP2R1B, PPP3CA, PPP3R1, PPRC1, PREB, PRKCD, PRMT2IP, PRPSAP1, PRR16, PRR5, PRR5-ARHGAP8, PRR5L, PRUNE2, PSMD11, PSME4, PTCH2, PTCHD1, PTGDS, PTGER4, PTGES3, PTP4A3, PTPN3, PTPRF, PTPRK, PYCR1, PYGM, RAB3C, RALGPS1, RAPGEF1, RAPGEF3, RASAL2, RBM23, RBM24, RBMX, RBPMS, RCE1, RFX1, RFX2, RHOBTB1, RIN2, RPL37, RPL4, RPS6, RUSC2, S1PR3, SACK1G, SAFB2, SAT1, SBSN, SCAMP4, SCARB1, SCN4A, SDCBP2, SEMA4B, SEMA6B, SEPTIN11, SERPINE1, SFXN3, SH3RF3, SH3TC2, SIAH1, SIAH2, SIM1, SIN3B, SIRAL1, SKI, SLC1A3, SLC20A2, SLC25A25, SLC29A1, SLC36A1, SLC38A10, SLC39A14, SLC40A1, SLC45A1, SLC48A1, SLC4A2, SLC5A6, SLC7A6, SLC7A6OS, SLCO2B1, SLCO4A1, SLIT3, SLMAP, SLTM, SMAD6, SMAD7, SMTN, SNX27, SORBS1, SOX4, SP5, SPATA13, SPECC1L, SPEG, SPEN, SPHK2, SPINDOC, SPON2, SPOP, SPSB1, SPTAN1, SSPN, ST3GAL5, ST6GAL1, ST6GALNAC1, STAMBPL1, STARD13, STARD7, STARD8, STIMATE, STK11, STK17B, STK35, STK38, STK38L, STXBP6, SYNGR1, SYT7, SYTL2, TACC1, TACC2, TAF5L, TAOK2, TAPT1, TBC1D24, TBC1D2B, TBXA2R, TDRP, TEAD3, TEDC1, TEF, TENT5B, TEX30, TFPI2, THRA, TIGD5, TLE2, TLE3, TMCC1, TMCC3, TMEM120A, TMEM140, TMEM163, TMEM204, TMEM263, TMEM41A, TMEM63A, TMEM70, TMEM8B, TMTC1, TMTC2, TNFAIP8, TNFRSF12A, TNFRSF25, TNK2, TNNT2, TNS2, TOR1AIP2, TPM1, TPM2, TPO, TRAPPC14, TRARG1, TREH, TRIM27, TRIM35, TSC2, TSC22D3, TSEN15, TSPAN12, TSPAN9, TUBG1, TUSC2, TXLNG, UACA, UAP1, UBA1, UBE2H, UBE2O, UBE3C, UBFD1, UCK2, UNC5CL, UPRT, URGCP, UROS, UTP15, UTS2, VASP, VCL, VEGFA, WDR24, WDR45B, WDR81, WEE1, WNK1, XPO5, YPEL2, ZBTB16, ZC3H7B, ZFP36, ZFP36L2, ZFTA, ZHX1-C8orf76, ZKSCAN2, ZMYM3, ZNF142, ZNF184, ZNF354A, ZNF384, ZNF609, ZNF641, ZNF74, ZNF821

Column: 12864_2018_4997_MOESM1_ESM.xlsx-Table_S3_Gene_Replicability-Gene_Symbol
Genes (386): ABCC2, ABCE1, ABCF2, ABCG1, ACKR4, ACSL3, ACTA2, ACVR1B, ADAM19, ADAMTS1, ADAMTS17, ADAMTS18, ADAMTS4, ADAMTS5, ADCY5, ADGRF5, ADRA1B, AHNAK, ALDH4A1, ALG9, ALS2CL, AMACR, ANKMY2, ANKRD12, ANKRD29, APLN, ARHGAP28, ARHGAP8, ARL4A, ASRGL1, ATOH8, ATOSA, ATP13A3, B4GALT2, B9D1, BAZ1A, BCAS3, BCL2, BHLHE40, BHLHE41, BMAL1, BMX, BNIP3L, BPNT1, BSCL2, BTG1, BTLA, BZW2, C11orf96, C12orf76, C17orf58, C19orf12, C1QTNF1, C1QTNF3, C3orf80, C8orf76, CA9, CAMKK1, CARS1, CBFA2T3, CCDC68, CCND3, CEBPA, CEMIP2, CERK, CFLAR, CHST2, CIART, CLASP1, CLK4, CPEB3, CPSF2, CREM, CRHBP, CRY2, CTPS1, CYP4B1, CYP4Z1, CYRIA, DBP, DDIT4, DDR1, DDX21, DENND1A, DENND4A, DGKE, DHRS3, DIPK2A, DNAJB1, DNAJC21, DNM3, DOCK9, DUSP4, DYSF, EED, EEF2K, EMC7, ENDOU, ETS1, EXOC6, EZH1, FABP5, FAM124B, FAM162A, FAM162B, FAM241A, FANCC, FARS2, FBXL7, FGF12, FJX1, FKBP5, FLNB, FLT1, FNBP1L, FOXJ2, FOXO1, FOXO3, FRMD4A, FZD4, FZD8, GADD45A, GADD45B, GAREM1, GCLC, GGCX, GLCCI1, GMEB2, GNG7, GPATCH11, GPR37, GPR4, GRAMD2B, GRB10, GSE1, GTF2E1, GTF2IRD1, HCFC1, HDAC5, HECW2, HEMK1, HHEX, HIF3A, HIVEP2, HK2, HLF, HMGCS1, HOOK2, HSPA12B, IDI1, IFFO2, IFRD1, IFT70B, IL20RA, IL6R, INPP1, IRF2BPL, ISOC1, ITGA7, ITPKC, JADE2, JADE3, KCNC4, KIAA0319L, KIAA0408, KICS2, KIF26B, KLF10, KLF11, KLF13, KLF15, KLF9, KLHL13, KLHL21, KLHL25, KLHL26, KPNA2, LANCL3, LBR, LHX6, LIFR, LMCD1, LMO4, LNX1, LONRF3, LPCAT4, LPIN3, LRFN4, LRG1, LRRC4, LYPLAL1, LYSET, LYSMD4, MACO1, MAD1L1, MAP3K6, MAST3, MBD5, MCF2L, MCU, MEF2A, MGAT2, MID1, MMRN2, MNT, MPZL2, MTCL3, MTUS1, MYC, MYLK4, NABP1, NARF, NCOA3, NDEL1, NDFIP2, NDUFV3, NFIC, NFIL3, NHERF2, NIPAL3, NOP2, NOTCH1, NPAS2, NR1D1, NR1D2, NSD3, NT5DC3, OSBPL10, OSGIN2, OVGP1, P4HA1, PC, PDLIM1, PDLIM7, PER1, PER2, PER3, PEX6, PHLDB1, PIK3C2B, PIK3R1, PITPNA, PITPNC1, PLA2G4A, PLD6, PLEC, PLIN2, PLXND1, PMEPA1, PODXL, PPARG, PPFIA4, PPFIBP1, PPL, PPP2R1B, PPP3CA, PPP3R1, PRKCD, PRMT2IP, PRPSAP1, PRR16, PRR5, PRR5-ARHGAP8, PRR5L, PSMD11, PSME4, PTGER4, PTP4A3, PTPN3, PYCR1, RAB3C, RALGPS1, RAPGEF1, RAPGEF3, RASAL2, RBM23, RBMX, RFX1, RFX2, RIN2, SACK1G, SAT1, SCARB1, SCN4A, SDCBP2, SEMA4B, SEMA6B, SEPTIN11, SH3RF3, SH3TC2, SIAH1, SIAH2, SIM1, SIN3B, SIRAL1, SKI, SLC1A3, SLC20A2, SLC25A25, SLC38A10, SLC40A1, SLC45A1, SLC48A1, SLC5A6, SLC7A6, SLC7A6OS, SLCO4A1, SLTM, SMAD6, SMAD7, SOX4, SPEN, SPHK2, SPOP, SPSB1, SSPN, ST3GAL5, ST6GAL1, ST6GALNAC1, STAMBPL1, STARD13, STARD7, STARD8, STK17B, STK35, STK38, STK38L, SYT7, SYTL2, TACC1, TACC2, TAPT1, TBC1D24, TBXA2R, TDRP, TEF, TENT5B, TEX30, TFPI2, THRA, TLE3, TMCC1, TMCC3, TMEM163, TMEM204, TMEM263, TMEM41A, TMEM70, TMEM8B, TMTC1, TNFRSF25, TNK2, TNNT2, TNS2, TOR1AIP2, TRAPPC14, TRARG1, TREH, TRIM27, TSC2, TSC22D3, TSEN15, TSPAN12, TUBG1, TXLNG, UACA, UCK2, UNC5CL, UPRT, UROS, UTP15, UTS2, VASP, WDR81, XPO5, YPEL2, ZBTB16, ZC3H7B, ZFP36L2, ZHX1-C8orf76, ZKSCAN2, ZNF184, ZNF354A, ZNF609, ZNF74, ZNF821

Column: 12864_2018_4997_MOESM1_ESM.xlsx-Table_S3_Gene_Replicability-GeneName
Genes (384): ABCC2, ABCE1, ABCF2, ABCG1, ACKR4, ACSL3, ACTA2, ACVR1B, ADAM19, ADAMTS1, ADAMTS17, ADAMTS18, ADAMTS4, ADAMTS5, ADCY5, ADGRF5, ADRA1B, AHNAK, ALDH4A1, ALG9, ALS2CL, AMACR, ANKMY2, ANKRD12, ANKRD29, APLN, ARHGAP28, ARHGAP8, ARL4A, ASRGL1, ATOH8, ATOSA, ATP13A3, B4GALT2, B9D1, BAZ1A, BCAS3, BCL2, BHLHE40, BHLHE41, BMAL1, BMX, BNIP3L, BPNT1, BSCL2, BTG1, BTLA, BZW2, C11orf96, C12orf76, C17orf58, C19orf12, C1QTNF1, C1QTNF3, C3orf80, C8orf76, CA9, CAMKK1, CARS1, CBFA2T3, CCDC68, CCND3, CEBPA, CEMIP2, CERK, CFLAR, CHST2, CIART, CLASP1, CLK4, CPEB3, CPSF2, CREM, CRHBP, CRY2, CTPS1, CYP4B1, CYP4Z1, CYRIA, DBP, DDIT4, DDR1, DDX21, DENND1A, DENND4A, DGKE, DHRS3, DIPK2A, DNAJB1, DNAJC21, DNM3, DOCK9, DUSP4, DYSF, EED, EEF2K, EMC7, ENDOU, ETS1, EXOC6, EZH1, FABP5, FAM124B, FAM162A, FAM162B, FAM241A, FANCC, FARS2, FBXL7, FGF12, FJX1, FKBP5, FLNB, FLT1, FNBP1L, FOXJ2, FOXO1, FOXO3, FRMD4A, FZD4, FZD8, GADD45A, GADD45B, GAREM1, GCLC, GGCX, GLCCI1, GMEB2, GNG7, GPATCH11, GPR37, GPR4, GRAMD2B, GRB10, GSE1, GTF2E1, GTF2IRD1, HCFC1, HDAC5, HECW2, HEMK1, HHEX, HIF3A, HIVEP2, HK2, HLF, HMGCS1, HOOK2, HSPA12B, IDI1, IFFO2, IFRD1, IL20RA, IL6R, INPP1, IRF2BPL, ISOC1, ITGA7, ITPKC, JADE2, JADE3, KCNC4, KIAA0319L, KIAA0408, KICS2, KIF26B, KLF10, KLF11, KLF13, KLF15, KLF9, KLHL13, KLHL21, KLHL25, KLHL26, KPNA2, LANCL3, LBR, LHX6, LIFR, LMCD1, LMO4, LNX1, LONRF3, LPCAT4, LPIN3, LRFN4, LRG1, LRRC4, LYPLAL1, LYSET, LYSMD4, MACO1, MAD1L1, MAP3K6, MAST3, MBD5, MCF2L, MCU, MEF2A, MGAT2, MID1, MMRN2, MNT, MPZL2, MTCL3, MTUS1, MYC, MYLK4, NABP1, NARF, NCOA3, NDEL1, NDFIP2, NDUFV3, NFIC, NFIL3, NHERF2, NIPAL3, NOP2, NOTCH1, NPAS2, NR1D1, NR1D2, NSD3, NT5DC3, OSBPL10, OSGIN2, OVGP1, P4HA1, PC, PDLIM1, PDLIM7, PER1, PER2, PER3, PEX6, PHLDB1, PIK3C2B, PIK3R1, PITPNA, PITPNC1, PLA2G4A, PLD6, PLEC, PLIN2, PLXND1, PMEPA1, PODXL, PPARG, PPFIA4, PPFIBP1, PPL, PPP2R1B, PPP3CA, PPP3R1, PRKCD, PRMT2IP, PRPSAP1, PRR16, PRR5, PRR5-ARHGAP8, PRR5L, PSMD11, PSME4, PTGER4, PTP4A3, PTPN3, PYCR1, RAB3C, RALGPS1, RAPGEF1, RAPGEF3, RASAL2, RBM23, RBMX, RFX1, RFX2, RIN2, SACK1G, SAT1, SCARB1, SCN4A, SDCBP2, SEMA4B, SEMA6B, SEPTIN11, SH3RF3, SH3TC2, SIAH1, SIAH2, SIM1, SIN3B, SIRAL1, SKI, SLC1A3, SLC20A2, SLC25A25, SLC38A10, SLC40A1, SLC45A1, SLC48A1, SLC5A6, SLC7A6, SLC7A6OS, SLCO4A1, SLTM, SMAD6, SMAD7, SOX4, SPEN, SPHK2, SPOP, SPSB1, SSPN, ST3GAL5, ST6GAL1, ST6GALNAC1, STAMBPL1, STARD13, STARD7, STARD8, STK17B, STK35, STK38, STK38L, SYT7, SYTL2, TACC1, TACC2, TAPT1, TBC1D24, TBXA2R, TDRP, TEF, TENT5B, TEX30, TFPI2, THRA, TLE3, TMCC1, TMCC3, TMEM163, TMEM204, TMEM263, TMEM41A, TMEM70, TMEM8B, TMTC1, TNFRSF25, TNK2, TNNT2, TNS2, TOR1AIP2, TRAPPC14, TRARG1, TREH, TRIM27, TSC2, TSC22D3, TSEN15, TSPAN12, TUBG1, TXLNG, UACA, UCK2, UNC5CL, UPRT, UROS, UTP15, UTS2, VASP, WDR81, XPO5, YPEL2, ZBTB16, ZC3H7B, ZFP36L2, ZKSCAN2, ZNF184, ZNF354A, ZNF609, ZNF74, ZNF821

Column: 12864_2018_4997_MOESM1_ESM.xlsx-Table_S12_Phenoscanner_eqtl-Unnamed_0; 12864_2018_4997_MOESM1_ESM.xlsx-Table_S12_Phenoscanner_eqtl-Unnamed_1; 12864_2018_4997_MOESM1_ESM.xlsx-Main_Table_Phenoscanner-Gene_Name
Genes (11): DDR1, DNM3, HEMK1, KLF11, NHERF2, PHLDB1, PTGER4, SLC7A6, SLC7A6OS, TNFAIP8, TPO

Column: 12864_2018_4997_MOESM1_ESM.xlsx-Table_S13_GxE-Unnamed_2; 12864_2018_4997_MOESM1_ESM.xlsx-Table_XXX_GxE_analysis_merged-Unnamed_2
Genes (78): ABCE1, ACTA2, ADAMTS5, ADGRF5, ALS2CL, BAZ1A, CBFA2T3, CERK, CLK4, CRY2, DENND1A, DENND4A, DOCK9, DYSF, EED, EXOC6, FGGY, FRMD4A, FZD10, FZD4, GCLC, GGCX, GPATCH11, GPR4, GSE1, GTF2IRD1, HDAC5, HEMK1, HERC2, HK2, HR, JDP2, KLHL25, KPNA2, LBR, LPIN3, MAD1L1, MAST3, MBD5, MCF2L, MTUS1, NAV3, NFIC, OAT, PDK2, PITPNA, PITPNC1, PLA2G4A, PLEC, PLXND1, PPFIBP1, PPP3CA, PSMD11, PTPRK, SEMA4B, SEPTIN11, SIN3B, SLCO4A1, SLTM, SPOP, SSPN, ST3GAL5, STARD13, STXBP6, SYNGR1, TACC2, TAPT1, TBC1D24, TEF, THRA, TMEM8B, TMTC2, TNK2, TNS2, TSPAN12, UACA, UROS, ZNF821

Column: 12864_2018_4997_MOESM1_ESM.xlsx-Main_Table_XXX_Merge_GxE_with-Gene_Name; 12864_2018_4997_MOESM1_ESM.xlsx-Main_Table_XXX_Merge_GxE_with-Gene_Name_1; 12864_2018_4997_MOESM1_ESM.xlsx-Main_Table_6_GxE_main_paper-Gene; 12864_2018_4997_MOESM1_ESM.xlsx-TableXXX_GxE_analysis_merged_by-Gene_Name; 12864_2018_4997_MOESM1_ESM.xlsx-TableXXX_GxE_analysis_merged_by-Gene_Name_1
Genes (13): ACTA2, CBFA2T3, FRMD4A, FZD10, GSE1, HK2, HR, KLHL25, MBD5, PLXND1, PPFIBP1, STARD13, THRA
